Gene lists read by software from the paper's tables and supplementary files (Rummagene). Names were converted to human gene symbols, whatever the organism studied; row order is not kept.

Genes (12): ENDOG, FLAD1, ITGA3, KIF11, LUC7L3, MRPS2, PUF60, SGTA, TAOK2, TMT1B, TPX2, UQCC4
Column: ijgm-14-9333.nxml--Hub_Gene
Caption: 2C–F. The top hub gene with high connectivity for each module was also provided (**Table 2**)  Functional Annotation and Hub Gene of the 13 Identified Modules in Hepatocellular Carcinoma Cell LineLUC7L3ENDOGITGA3METTL7BTPX2LUZP6KIF11SGTAFLAD1MRPS2TAOK2C16orf91PUF60

Paper: PMC8654693
